Paper: PMC9529962
Gene lists read by software from the paper's tables and supplementary files (Rummagene). Names were converted to human gene symbols, whatever the organism studied; row order is not kept.

Column: 41598_2022_Article_20787.nxml--Gene
Caption: and stroma-poor chordomas (n = 6) and found that 50 genes were significantly upregulated (log**2**)  Differentially expressed genes according to the stromal component of chordomasUp-regulated genes in stroma-rich chordomas (top 20 genes from total of 50 genes, adjusted p-value < 0.1, Fold change > 2.0)SFRP2SERPINE2H19CMYA5ECMXPCOMPIGSF9BPNMA2LINC00954ITGA11MATN3FSTADAMTS16KCNA6COCHCNMDWSCD2TUBB2BSHROOM4Down-regulated genes in stroma-rich chordomas (adjusted p-value < 0.1, fold change < 0.5)MT1ENDRG4SLC25A16CAMK2DUBE2D1EXPH5ABCG1
Genes (23): PNMA2, COCH, SERPINE2, TUBB2B, MT1E, NDRG4, ABCG1, FST, WSCD2, CNMD, EXPH5, SLC25A16, COMP, ITGA11, CMYA5, IGSF9B, ADAMTS16, UBE2D1, KCNA6, CAMK2D, MATN3, SFRP2, SHROOM4
